Paper: PMC9886283 (part 33 of 238)
Gene lists read by software from the paper's tables and supplementary files (Rummagene). Names were converted to human gene symbols, whatever the organism studied; row order is not kept.

Column: Table1.XLSX-target_module_up_symbol-Unnamed_208
Caption: Click here for additional data file
Genes (2475): AAGAB AAK1 AAR2 AARS1 ABCA3 ABCC10 ABCC5 ABCC6 ABCC9 ABCF3 ABCG2 ABHD17A ABHD17B ABHD2 ABHD4 ABHD6 ABR ACAA1 ACACB ACAN ACAT1 ACBD4 ACKR1 ACKR3 ACOT9 ACP5 ACP6 ACSL4 ACTB ACTG2 ACTL6B ACTN2 ACTN3 ACTR3B ACVRL1 ADAM10 ADAM11 ADAMTS6 ADAMTSL4 ADAR ADCY3 ADGRA2 ADGRB3 ADGRE5 ADGRG2 ADGRL4 ADH1C ADORA3 ADPRH ADRA2C ADRB2 ADSL ADTRP AFF4 AGA AGBL2 AGER AGGF1 AGL AGR2 AIMP2 AIRIM AJAP1 AK2 AK5 AKAP17A AKR7A2 ALAS1 ALCAM ALDH3B2 ALDOC ALOX5 ALOXE3 ALPK3 AMDHD2 AMOTL2 AMPD3 AMT ANAPC13 ANAPC2 ANG ANGPTL2 ANKHD1 ANKRD10 ANKRD11 ANKRD12 ANKRD26 ANKRD28 ANKRD46 ANKS1A ANO10 ANPEP AOPEP AP2M1 AP3B1 AP3B2 AP3D1 AP3M2 APBA2 APBB1 APBB2 APBB3 APC APC2 APOBEC2 APOBR APOC1 APOE APOL1 APTX AQP1 AQP3 AQP7 ARAP1 ARB2A ARF5 ARFGAP1 ARFIP2 ARHGAP11A ARHGAP19 ARHGAP29 ARHGEF10L ARHGEF2 ARHGEF28 ARID1A ARID3B ARID5A ARID5B ARL14 ARL15 ARL2 ARL2BP ARL6IP1 ARL8B ARMCX4 ARMCX5 ARMH3 ARPC1A ARPC5L ARPP19 ART3 ASAP3 ASB9 ASH1L ASNSD1 ASPH ASPHD1 ASTN1 ATF1 ATF7IP2 ATG13 ATG3 ATP10A ATP1B2 ATP2A2 ATP2A3 ATP2B3 ATP5F1A ATP5F1C ATP5MC1 ATP5MJ ATP5PF ATP6V0D1 ATP6V1C1 ATP6V1H ATP7A ATP9A ATR ATRAID ATXN2 AVPR1A B2M B3GALT2 B3GALT4 B3GAT1 B3GAT3 B4GAT1 BACE1 BAD BAG1 BAG2 BAG3 BAHD1 BAK1 BANF1 BASP1 BAX BBS4 BCAP31 BCAS2 BCAT1 BCL2L11 BCL2L2 BCLAF1 BDH1 BEAN1 BEGAIN BFAR BHLHE40 BICD2 BIN1 BIN2 BIN3 BIRC2 BIRC5 BLCAP BLMH BLTP2 BMI1 BMP2 BMP2K BMP7 BNC1 BNC2 BNIP3 BPTF BRD1 BRD3 BRD8 BRINP1 BRINP3 BRPF1 BSDC1 BST1 BST2 BTBD1 BTG1 BUB1 BUD23 BYSL BZW1 BZW2 C11orf24 C11orf58 C14orf132 C17orf75 C19orf53 C1GALT1 C1GALT1C1 C1orf35 C2CD2 C2CD2L C2CD3 C2orf72 C5 C5orf15 C5orf22 C6 C6orf62 C9orf40 CA10 CA11 CA12 CA8 CAB39L CACNA1C CACNA1G CACNA1I CACNB2 CADM1 CADM3 CALCOCO1 CALU CAMK1G CAMSAP2 CAMTA2 CAP1 CAPN1 CAPN5 CAPN7 CAPZA2 CAPZB CARF CARHSP1 CARMIL1 CARTPT CASK CASP10 CASP5 CASS4 CBFA2T3 CBFB CBLL1 CBLN1 CBR3 CBX4 CCDC170 CCDC28A CCDC57 CCDC92 CCDC93 CCK CCL11 CCNA1 CCNA2 CCNB1IP1 CCNB2 CCNE1 CCNG1 CCNG2 CCNO CCSER2 CCT7 CD14 CD151 CD164 CD19 CD22 CD28 CD300A CD36 CD37 CD40 CD53 CD55 CD59 CD7 CD74 CD82 CD93 CDC14A CDC25A CDC42 CDCA3 CDCA4 CDH13 CDH22 CDH5 CDH8 CDIP1 CDK1 CDK14 CDK17 CDK18 CDK19 CDK2 CDK6 CDK7 CDKN1C CDKN2AIP CDKN3 CDR2 CDS1 CEBPA CEBPD CEBPZ CELSR1 CEMIP2 CENPA CENPE CENPF CENPM CEP97 CES1 CES2 CFAP410 CFAP46 CFI CFLAR CGREF1 CHCHD7 CHD5 CHD9 CHEK2 CHGB CHI3L1 CHKB CHL1 CHMP2A CHN1 CHP1 CHPT1 CHST1 CHST11 CHST15 CHST7 CHSY1 CIAO3 CISD1 CKAP5 CKS2 CLASRP CLCA4 CLCF1 CLCN5 CLCN6 CLCN7 CLDN8 CLEC10A CLEC16A CLEC1A CLIC1 CLIC3 CLINT1 CLIP2 CLMN CLN3 CLP1 CLPX CLSTN1 CLTB CLTCL1 CLUH CNGA1 CNIH1 CNNM2 CNOT4 CNOT7 CNPY3 CNTNAP2 COBLL1 COL17A1 COL3A1 COL8A2 COLQ COMMD3 COMMD4 COMMD8 COMMD9 COPB2 COPG1 COPS3 COPZ2 COQ10B COQ2 COQ4 COQ8A CORO2A CORT COX5A COX6A1 COX7B COX8A CPED1 CPLANE1 CPSF6 CPT1A CPVL CR2 CRB1 CREB3 CREB3L2 CRELD1 CRELD2 CRH CRHBP CRHR1 CRIP1 CRISPLD2 CRK CRKL CROT CRTAP CRYZ CSAD CSDC2 CSE1L CSF2RA CSGALNACT1 CSGALNACT2 CSNK1G1 CSPP1 CSRNP3 CSRP2 CSTA CSTB CTC1 CTDNEP1 CTH CTLA4 CTNNAL1 CTSA CTSD CTSF CTSS CTSV CUL4A CUL9 CUTC CXCL1 CXCL2 CXCL3 CXCL8 CXXC4 CYB5R1 CYB5R4 CYBA CYP19A1 CYP2J2 CYP3A5 CYP4F11 CYP4F3 CYP7B1 CYTH1 CYTH4 DAP DAPP1 DARS1 DARS2 DBF4 DBF4B DBN1 DCAF10 DCHS1 DCLK2 DCPH1 DCTD DCTPP1 DCUN1D2 DCXR DDIT3 DDOST DDR1 DDX10 DDX31 DDX42 DDX43 DDX5 DEK DENR DERA DERL2 DESI1 DFFA DFFB DGCR2 DGCR8 DGKG DHFR DHRS3 DHX15 DHX16 DHX29 DHX32 DIAPH1 DIDO1 DIMT1 DIXDC1 DKK1 DLEC1 DLG5 DLGAP1 DLGAP5 DMAC2L DMTF1 DNAH17 DNAI2 DNAI7 DNAJB1 DNAJB12 DNAJB5 DNAJB9 DNAJC17 DNAJC22 DNAJC28 DNAJC9 DNAL4 DNALI1 DNASE1 DNM1 DNM2 DNMT1 DNMT3A DNMT3B DOCK4 DOCK9 DOK5 DPAGT1 DPF3 DPH2 DPH5 DPM2 DPP4 DPYD DRAM1 DROSHA DSCC1 DSG2 DTX3 DUSP11 DUSP8 DYNLRB1 DYRK3 DYRK4 E2F1 E2F2 E2F4 E2F8 EBNA1BP2 EBP ECD ECHS1 ECI1 ECI2 EDA EDC4 EDEM2 EDF1 EDNRB EFCAB11 EFCC1 EFHD1 EFNB1 EFR3B EGF EGLN1 EHBP1 EHMT1 EIF2AK2 EIF2AK3 EIF2B3 EIF3E EIF3F EIF4A3 EIF4EBP1 EIF4G1 EIF4G2 EIF4G3 EIF4H EIF6 ELAVL2 ELAVL3 ELF1 ELF4 ELK1 ELK3 ELOVL6 ELP5 EMC2 EMC3 EMC8 EML3 EMP1 EMP3 EN1 ENC1 ENDOD1 ENDOU ENO1 ENTPD3 ENTPD4 ENTREP2 EOLA2 EP300 EPAS1 EPB41L1 EPB41L5 EPHA3 EPHA5 EPHB1 EPM2A EPN3 EPOR EPRS1 ERBB4 ERC2 ERCC6L ERLIN1 ERMAP ERMP1 ERN1 ERO1A ERP29 ESPL1 ESR2 ESRRA ESRRG ETFDH ETNK2 ETV1 ETV7 EVI2A EXOC1 EXOSC4 EXOSC9 EZH2 F10 F8 FADD FAIM FAM111A FAM114A2 FAM117A FAM120A FAM124B FAM131A FAM149A FAM149B1 FAM162A FAM174B FAM193A FAM20B FAM216A FAM3C FAM8A1 FANCI FAP FARP1 FAS FASTKD4 FASTKD5 FAU FBL FBLN1 FBP1 FBXL12 FBXL6 FBXL7 FBXO40 FBXO42 FBXO9 FBXW4 FCGR3B FCRL2 FEM1B FERMT1 FEZ2 FGF12 FGFR2 FHOD3 FIBP FKBP14 FKBP1B FKBP3 FKBP9 FKRP FLCN FLII FLT1 FLT4 FMNL1 FMO2 FMOD FNBP4 FOSL1 FOSL2 FOXG1 FOXN1 FOXO4 FOXP3 FOXRED2 FPGT FPR1 FRAT1 FRG1 FRK FRMPD4 FRS3 FRY FRYL FSD1 FSTL1 FTL FTSJ3 FUBP1 FXYD5 FZD3 FZD6 GAB1 GAB2 GABBR2 GABPA GABRA4 GABRB1 GABRB3 GABRD GABRG3 GAD2 GADD45B GAGE1 GALNT10 GALNT11 GALNT3 GALT GAP43 GARRE1 GAS6 GASK1B GATD3 GCC2 GCH1 GCN1 GDAP2 GDI2 GDPD2 GDPD3 GDPD5 GFER GFOD2 GIMAP5 GINS3 GIPC1 GIPC2 GK3 GLA GLB1 GLRX2 GLRX3 GLS2 GLT8D1 GLT8D2 GMPPA GMPR GMPR2 GNA11 GNA13 GNA15 GNAI1 GNB2 GNB5 GNG10 GNG12 GNG13 GNL3 GNL3L GNPDA1 GNS GOLGA3 GOLGA7 GORASP2 GOSR2 GP5 GPALPP1 GPATCH1 GPATCH2L GPATCH3 GPATCH8 GPC1 GPC3 GPER1 GPHN GPKOW GPN3 GPNMB GPR132 GPR143 GPR153 GPR171 GPR176 GPR37 GPR65 GPR87 GPS1 GREB1L GRIN1 GRM3 GRM5 GRN GRSF1 GRTP1 GSDMD GSK3B GSPT1 GSS GSTK1 GSTO1 GTF2H5 GTF3A GTF3C1 GTF3C2 GTPBP1 GTPBP4 GTPBP8 GUCY1A1 GYG1 GYS1 GZMA H1-10 H2AZ1 H2BC21 H3-3B HAAO HACD2 HADH HAGH HAND2 HAUS4 HBB HCCS HCFC2 HCK HDAC11 HDDC2 HDLBP HEATR3 HEBP1 HECTD3 HECTD4 HERC4 HERC6 HES1 HGF HIF3A HIPK1 HIPK2 HLA-DMA HLA-DPA1 HLA-DQA1 HLA-DQB2 HLCS HLTF HLX HMGA1 HMGCL HMGCR HMGCS1 HMGXB3 HMMR HMOX1 HNRNPAB HNRNPC HNRNPF HOMER2 HOMER3 HOOK1 HOXA10 HOXA5 HOXA6 HOXC6 HOXD3 HP HPCA HPGD HPGDS HPSE HRC HRH3 HS1BP3 HS2ST1 HS6ST1 HSD11B2 HSD17B12 HSD17B4 HSF2 HSF4 HSPA14 HSPA2 HSPA5 HSPB8 HSPBAP1 HSPD1 HSPG2 HTN3 HTR1E HYAL4 HYI HYOU1 IARS2 IBTK ICAM1 ICAM5 ICE1 ICE2 ICMT ID2 IDI1 IFI35 IFIT5 IFNAR2 IFRD1 IFT22 IFT38 IFT52 IFT74 IGF2R IGFBP4 IGFBP5 IGFBP7 IK IKBKE IKZF5 IL10RA IL11 IL12RB2 IL13RA1 IL13RA2 IL18R1 IL1A IL20RA IL2RB IL36R IL4R IL6ST IMP3 IMPA1 INCENP INF2 ING2 ING3 INHBB INKA2 INPP4B INPP5J INPPL1 INTS11 INTS3 INTS7 IP6K2 IPO5 IPO9 IQSEC3 IRAK1 IREB2 IRF1 IRF3 IRF6 IRS1 IRX4 ISG15 ISG20 IST1 ITCH ITGA1 ITGA2 ITGA6 ITGAX ITGB1BP2 ITGB2 ITGB5 ITGB8 ITPKC ITSN2 JADE1 JADE3 JCAD JPH2 JPT1 JUNB JUND JUP KALRN KANK2 KANSL1L KAT2B KAT7 KATNB1 KATNIP KAZALD1 KCNA1 KCNA5 KCNAB3 KCNC4 KCNIP1 KCNIP2 KCNJ2 KCNJ3 KCNJ6 KCNJ9 KCNMB2 KCNS3 KCTD13 KCTD14 KCTD3 KCTD5 KDELR2 KDM4B KDM4D KDM5B KDM6A KEAP1 KHDRBS1 KHDRBS2 KIAA0319 KIAA0513 KIAA1549L KIF15 KIF17 KIF18A KIF20A KIF20B KIF22 KIF2C KIF3A KIF3C KIF5C KIFAP3 KIFC1 KIT KITLG KLC2 KLF11 KLF2 KLF9 KLHDC3 KLHDC4 KLHL12 KLHL21 KLHL24 KLHL26 KLHL9 KLK6 KLRG1 KMO KMT5A KMT5B KNL1 KNOP1 KPNB1 KRI1 KRR1 KRT1 KRT10 KRT7 KTN1 L1CAM L3MBTL1 LAGE3 LAMA3 LAMB2 LAMB3 LAMP3 LANCL1 LAP3 LARP4 LARS1 LARS2 LAT2 LBR LCK LCMT2 LCN2 LDLRAD4 LEPROT LFNG LGALS3BP LGALS8 LIG1 LILRA5 LILRB2 LIMK2 LIMS2 LIN37 LIN7B LIPA LITAF LLGL1 LMAN2L LMF1 LMNB2 LMO1 LNPEP LONRF3 LPAR3 LPCAT1 LPGAT1 LPL LRFN3 LRIG2 LRP10 LRP12 LRPAP1 LRRC17 LRRFIP2 LRRK1 LRRN2 LRRTM4 LSM2 LSM3 LSM4 LTBP1 LTBP3 LUC7L3 LY9 LYN LYRM1 LYRM4 M6PR MADCAM1 MAFF MAFG MAGI2 MAK MAK16 MAL MALT1 MAML1 MAN2C1 MANBA MANF MAOA MAP1A MAP2K3 MAP3K4 MAP3K7 MAP4K2 MAP6D1 MAP7 MAPK10 MAPK14 MAPK6 MAPK7 MAPK8 MAPK8IP2 MAPRE3 MARCKS MARCKSL1 MAST2 MATN2 MAU2 MBNL1 MBNL2 MBTD1 MBTPS1 MCAM MCCC2 MCM2 MCOLN1 MDH2 MDK MECP2 MED12 MED13 MED16 MED17 MED22 MED25 MED28 MED6 MEF2C MELK METAP1 METRN METTL1 METTL18 METTL25B METTL2B METTL5 MFAP2 MFAP4 MFF MGAT2 MGLL MGST2 MGST3 MICA MICALL1 MICU1 MIEF1 MINDY2 MKLN1 MKRN2 MKS1 MLLT11 MMD MME MMP1 MMP12 MMP24 MMP27 MMP28 MMUT MN1 MNS1 MNT MOBP MOCS1 MOCS2 MPHOSPH10 MPHOSPH8 MPHOSPH9 MPP2 MPPED1 MPRIP MPZL1 MPZL2 MR1 MRGBP MROH7 MRPL12 MRPL13 MRPL17 MRPL20 MRPL23 MRPL3 MRPL35 MRPL42 MRPL57 MRPL58 MRPS16 MRPS22 MRPS30 MRPS33 MRTO4 MSH2 MSR1 MSRB2 MTCH2 MTCL2 MTFR1 MTHFD2 MTIF2 MTM1 MTMR3 MTMR6 MUL1 MUS81 MVB12B MVD MVP MX1 MXD4 MXRA5 MXRA8 MYB MYBL2 MYCBP MYCBP2 MYCT1 MYDGF MYH7B MYL12A MYL12B MYNN MYO16 MYO1D MYO5A MYO7A MYO9B MYOC MZB1 N4BP2L1 NAA35 NAB1 NAB2 NAGPA NAIP NARS1 NARS2 NASP NBN NCAPD2 NCAPG NCAPG2 NCAPH2 NCOA3 NCOA4 NCOA6 NCOR2 NCR3 NDC1 NDEL1 NDN NDRG1 NDST3 NDUFAB1 NDUFB2 NDUFC1 NDUFS3 NDUFS4 NECAB2 NECAP2 NECTIN2 NEFM NEK11 NEK2 NEK7 NELFA NENF NETO2 NEU1 NEUROD6 NF2 NFATC2IP NFATC3 NFATC4 NFIL3 NFKB2 NFKBIE NFKBIL1 NFYA NGRN NHEJ1 NHP2 NIPA2 NIPAL2 NIPAL3 NKX3-1 NLE1 NLRP1 NME3 NMT1 NNMT NNT NOCT NOL8 NOLC1 NONO NOP16 NOTCH2 NOX4 NPC2 NPLOC4 NPM3 NPR1 NPR3 NPRL2 NPRL3 NQO1 NR1H2 NR2F1 NR2F2 NR3C1 NR4A1 NR4A2 NR4A3 NR6A1 NRBF2 NRN1 NRSN2 NSA2 NSD3 NTSR2 NUAK1 NUBP2 NUCKS1 NUCLEOLIN NUDT1 NUDT13 NUDT3 NUDT6 NUDT9 NUP107 NUP160 NUP43 NUP58 NUP62 NUP88 NUPR1 OAS3 OBI1 ODF2 OFD1 OGG1 OGN OLA1 OLFML2A OLR1 OMD OPA3 OPCML OR10H3 ORAI2 ORC2 ORC6 OS9 OSBP OSBPL8 OSGIN2 OSMR P2RX1 P2RX7 P2RY2 P3H1 P4HA2 PA2G4 PAAF1 PACRG PACSIN3 PAFAH1B1 PAFAH1B3 PAFAH2 PAICS PAK1IP1 PAK3 PAK4 PAK5 PAM PANK4 PANX1 PARD3 PARK7 PARN PARP11 PARP12 PARP3 PARP4 PARP8 PBX1 PCDH8 PCDHGA3 PCGF1 PCLO PCM1 PCSK6 PCYOX1L PCYT1A PCYT1B PDCD1LG2 PDCD6IP PDE1B PDE2A PDE4A PDE6B PDE7B PDE8B PDE9A PDIA5 PDIA6 PDK1 PDK3 PDLIM1 PDLIM2 PDLIM3 PDPN PDPR PDS5B PDYN PDZD7 PEBP1 PEMT PER1 PEX11A PEX11B PEX13 PEX14 PEX16 PEX2 PFAS PFDN5 PFKFB1 PFKFB4 PFKM PFKP PGAP4 PGM3 PGPEP1 PGRMC1 PHACTR1 PHF2 PHF24 PHGDH PHKB PHLDA2 PHLDA3 PHLDB1 PHTF2 PHYH PI4KA PIAS2 PIAS4 PICALM PIK3CA PIK3CD PIK3IP1 PIK3R3 PINK1 PIP4K2A PIP4K2B PIP5K1C PKD1 PKP3 PLA2G7 PLA2R1 PLAA PLAC8 PLAGL2 PLCB3 PLCH2 PLCL1 PLCXD1 PLD3 PLEKHG6 PLEKHJ1 PLEKHO1 PLOD1 PLOD2 PLOD3 PLP1 PLPP3 PLPPR1 PLPPR4 PLS1 PLSCR1 PLXNA1 PLXNB3 PMAIP1 PMF1 PML PMM1 PMM2 PMP2 PMPCB PNISR PNKP PNMA1 PNOC PNPLA6 POGK POLA2 POLD4 POLDIP2 POLE2 POLL POLR1C POLR2C POLR2D POLR2G POM121 POMP PON2 POSTN POU2AF1 POU3F2 POU3F3 PPA2 PPARA PPARD PPAT PPCDC PPCS PPIA PPIC PPIP5K1 PPM1B PPM1D PPM1E PPOX PPP1CA PPP1CC PPP1R11 PPP1R12B PPP1R13B PPP1R17 PPP1R37 PPP1R3A PPP1R8 PPP2R1A PPP2R1B PPP2R2A PPP2R3A PPP2R5B PPP3R1 PPP4R2 PPP6R3 PRAF2 PRAMEF10 PRC1 PRCP PRDM13 PRDX6 PRELID3A PREPL PRICKLE3 PRKAB2 PRKAR2A PRKCD PRKCG PRKCH PRKCQ PRKN PRKX PRMT1 PRMT5 PRORP PROX1 PRP4K PRPF18 PRPF19 PRPF40A PRPF6 PRPH2 PRPS1 PRPS2 PRR14 PRR15L PRSS16 PRSS23 PSAT1 PSEN2 PSG2 PSKH1 PSMA1 PSMA3 PSMA5 PSMB7 PSMB9 PSMC3 PSMC6 PSMD10 PSMD12 PSMD14 PSMD3 PSME1 PSMF1 PTAFR PTCD2 PTDSS1 PTEN PTGER3 PTGER4 PTGES PTGES3 PTGFR PTGS1 PTGS2 PTK2 PTK2B PTP4A1 PTPN12 PTPN21 PTPN4 PTPN7 PTPRE PTPRH PTPRN2 PTPRO PTPRR PTPRT PTPRU PTRH2 PTTG1 PUM2 PYCR1 PYROXD1 QPCT R3HCC1L RAB11A RAB11B RAB11FIP1 RAB14 RAB15 RAB17 RAB1A RAB21 RAB27A RAB27B RAB29 RAB31 RAB32 RAB35 RAB3B RAB4A RAB4B RAB5A RAB6A RAB9A RABEP1 RABEP2 RABIF RAD23B RAD50 RAD51AP1 RALB RALGPS2 RANBP10 RANBP3 RAP1A RAP1GAP RAPGEF4 RAPGEF5 RASA2 RASGRP1 RASL12 RBBP7 RBKS RBM10 RBM14 RBM19 RBM23 RBM25 RBM48 RBM6 RBM8A RBMX2 RC3H2 RCHY1 RCL1 RCN1 REEP4 REEP5 REM1 RER1 REST RETREG1 RETREG3 RETSAT RFNG RFX3 RGN RGS12 RGS16 RGS19 RGS3 RHBDF1 RHOG RIC3 RIMS1 RIOK3 RIPOR1 RITA1 RMC1 RMND5B RNASEH2A RNASEL RNF103 RNF111 RNF122 RNF125 RNF126 RNF187 RNF2 RNF216 RNF31 RNF44 RNF6 RNF8 RNH1 RNPS1 ROBO3 ROGDI ROR1 RPA3 RPE RPH3A RPH3AL RPL12 RPL13 RPL17 RPL18 RPL23A RPL27 RPL30 RPL31 RPL32 RPL36AL RPL37A RPL39L RPL6 RPL7 RPL7A RPLP0 RPLP1 RPLP2 RPP30 RPP38 RPP40 RPS14 RPS15A RPS17 RPS2 RPS27 RPS27A RPS3A RPS6KA1 RPS6KA2 RPS6KB2 RPSA RRAS RREB1 RRP1B RRP8 RRS1 RSAD1 RSAD2 RSBN1 RSF1 RSL24D1 RSPH14 RSRP1 RSU1 RTF1 RTL8A RUFY1 RUNDC3B RUNX1T1 RUNX2 RUVBL1 RXYLT1 RYR2 S100A10 S100A12 S1PR4 SAC3D1 SACK1E SACM1L SACS SAMD4B SAMD9 SAMSN1 SAP130 SAP30 SAR1B SARDH SATB1 SCAF8 SCAMP5 SCARB1 SCARB2 SCCPDH SCD SCN3B SCNN1D SCP2 SDCBP SDHAF1 SEC11A SEC14L5 SEC22A SEC23A SEC24B SEC24D SEC62 SEC63 SELENOT SELL SEMA4A SEMA4D SEMA4G SENP7 SEPHS1 SEPHS2 SERBP1 SERINC5 SERPINA1 SERPINB13 SESN1 SETD1B SETD3 SETD5 SETD6 SETX SEZ6L2 SF3A2 SF3A3 SF3B3 SFN SFPQ SFXN1 SGCA SGCE SGK2 SGPL1 SH2D3A SH3BP1 SH3BP2 SH3BP5 SH3GL2 SH3PXD2A SHARPIN SHC1 SHCBP1 SHLD2 SIAH2 SIDT1 SIDT2 SIGLEC7 SIGLEC9 SIGMAR1 SIK3 SINHCAF SIPA1L1 SIRT4 SKIC2 SKIC8 SKP1 SLC14A1 SLC14A2 SLC16A10 SLC1A1 SLC1A3 SLC1A4 SLC20A1 SLC22A3 SLC24A3 SLC25A1 SLC25A13 SLC25A24 SLC25A32 SLC25A37 SLC25A46 SLC27A2 SLC29A1 SLC29A3 SLC2A11 SLC2A6 SLC30A5 SLC30A9 SLC34A2 SLC35A2 SLC35A3 SLC35B1 SLC35E2B SLC35F2 SLC35H1 SLC38A10 SLC3A2 SLC46A3 SLC50A1 SLC52A1 SLC5A1 SLC67A2 SLC6A16 SLC6A9 SLC8A2 SLC9A7 SLC9D1 SLCO1A2 SLFN12 SLIRP SMAD2 SMAD6 SMAD7 SMAD9 SMAGP SMAP1 SMARCC1 SMARCD1 SMARCD2 SMARCD3 SMARCE1 SMC2 SMC4 SMG1 SMIM7 SMNDC1 SMPD1 SMS SMTN SNAP25 SNAPC4 SNCB SNCG SNF8 SNPH SNRNP200 SNRPA SNRPA1 SNRPD1 SNRPN SNTB2 SNU13 SNUPN SNW1 SNX11 SOCS2 SON SORBS3 SOX12 SOX15 SOX2 SOX3 SOX9 SP100 SP110 SP3 SPAG4 SPAG9 SPATS2L SPCS1 SPDEF SPG11 SPIDR SPON1 SPP1 SPRY1 SPRY2 SPTAN1 SPTB SPTBN2 SPTBN5 SPTLC1 SQOR SQSTM1 SRM SRP72 SRP9 SRPRB SRPX SRRM1 SRRT SRSF11 SRSF3 SRSF7 SSBP1 SSBP2 SSBP3 SSH3 SSR1 SSRP1 ST13 ST18 ST6GALNAC2 ST7 ST8SIA3 STAP2 STARD7 STAT2 STAU1 STEAP1 STIL STIMATE STK26 STK39 STMN1 STON1 STRN STRN3 STS STX16 STX4 STXBP1 SUB1 SUCLG2 SUGCT SUMO1 SUSD4 SUV39H1 SV2A SYK SYNCRIP SYNE2 SYNGR1 SYNGR3 SYNRG SYP SYPL1 SYT1 SYT5 TADA3 TAF10 TAF1B TAF1C TAF4B TAF5L TAF6 TAGLN TAL1 TANC2 TAP1 TAPBPL TARBP1 TARS2 TAS2R16 TATDN2 TBC1D12 TBC1D15 TBC1D22A TBC1D4 TBC1D8B TBC1D9 TBK1 TBKBP1 TBR1 TBXAS1 TCAF1 TCERG1 TCF25 TCF7 TCIRG1 TCN1 TCTN3 TDG TDRKH TEAD3 TEF TEP1 TERF2IP TESK2 TET3 TEX261 TF TFAM TFB2M TFEB TFG TFR2 TGDS TGFB1I1 TGFB3 TGFBR2 THAP1 THNSL1 THOC7 THRA THTPA THUMPD1 TIAL1 TIMELESS TIMM17B TIMM44 TIMM8B TIMP4 TIPIN TLCD3A TLN2 TLR3 TM4SF1 TM4SF5 TM6SF1 TM7SF2 TMCC2 TMCO1 TMED2 TMED3 TMED5 TMEM109 TMEM14A TMEM161A TMEM165 TMEM168 TMEM183A TMEM187 TMEM204 TMEM258 TMEM259 TMEM267 TMEM33 TMEM35A TMEM43 TMEM51 TMEM53 TMEM59L TMEM62 TMEM8B TMLHE TMPO TMPRSS3 TMX1 TMX2 TMX4 TNC TNFRSF10D TNFRSF11A TNFRSF12A TNFRSF1B TNFSF9 TNK1 TNMD TOB1 TOM1L2 TOMM20 TOMM34 TOP1 TOP2B TOP3B TOPBP1 TOX4 TP53AIP1 TP53BP1 TP73 TPX2 TRAM2 TRANK1 TREM1 TREM2 TRIM13 TRIM28 TRIM31 TRIM36 TRIM62 TRIO TRIP10 TRIP11 TRIP13 TRMT112 TRMT13 TRMT61A TROAP TSC22D3 TSEN2 TSEN34 TSG101 TSHZ2 TSNAX TSPAN3 TSPAN8 TST TTC17 TTC22 TTC39A TTC9 TTK TTLL12 TTYH1 TUBB TUBG1 TUBGCP3 TUFT1 TUT4 TUT7 TXK TXLNA TXN TXNL1 TXNL4A TXNL4B TXNRD1 U2AF2 U2SURP UAP1 UAP1L1 UBAC1 UBAP2 UBE2C UBE2E1 UBE2V2 UBE2W UBIAD1 UBOX5 UBP1 UBQLN2 UBR2 UBR7 UBTD1 UBXN2B UCHL1 UCK2 UCKL1 UFM1 UGCG UGP2 ULK1 ULK2 UNC119B UNC13A UQCR10 UQCRH UQCRQ URI1 URM1 USF2 USP1 USP10 USP15 USP19 USP2 USP27X USP33 USP49 USPL1 UTP20 UTRN VAMP3 VAMP7 VANGL1 VAPB VAT1 VAV3 VDAC1 VDAC2 VDAC3 VGF VGLL4 VHL VIPAS39 VIPR1 VNN2 VOPP1 VPS16 VPS26A VPS53 VPS8 VRK1 VRK3 VSIG10 VTN WAPL WARS1 WASF3 WBP2 WDR12 WDR13 WDR19 WDR3 WDR33 WDR37 WDR46 WDR7 WDR73 WDR74 WFDC1 WFS1 WIF1 WNT4 WNT5B WSB2 WT1 XPNPEP1 XPO1 XPO4 YARS1 YARS2 YIPF2 YLPM1 YME1L1 YOD1 YWHAZ ZBED5 ZBED8 ZBTB11 ZBTB24 ZBTB32 ZBTB43 ZBTB44 ZBTB7B ZC2HC1A ZC2HC1C ZC3H15 ZC3HAV1 ZCCHC24 ZDHHC17 ZDHHC18 ZDHHC6 ZEB2 ZFAND3 ZFHX2 ZFP2 ZFP30 ZFP36 ZFP36L2 ZFTRAF1 ZKSCAN3 ZKSCAN4 ZKSCAN5 ZKSCAN8 ZMAT3 ZMPSTE24 ZNF124 ZNF133 ZNF140 ZNF142 ZNF154 ZNF174 ZNF180 ZNF185 ZNF215 ZNF222 ZNF225 ZNF226 ZNF232 ZNF235 ZNF236 ZNF239 ZNF250 ZNF273 ZNF276 ZNF280D ZNF292 ZNF331 ZNF335 ZNF343 ZNF354A ZNF391 ZNF451 ZNF500 ZNF512B ZNF550 ZNF576 ZNF589 ZNF593 ZNF606 ZNF614 ZNF623 ZNF654 ZNF667 ZNF669 ZNF688 ZNF696 ZNF74 ZNF75D ZNF76 ZNF821 ZNF839 ZNF862 ZNF93 ZNHIT1 ZNHIT2 ZNHIT3 ZNHIT6 ZSCAN32 ZSCAN9 ZW10 ZWILCH ZWINT ZXDC
